Paper: PMC10449407
Gene lists read by software from the paper's tables and supplementary files (Rummagene). Names were converted to human gene symbols, whatever the organism studied; row order is not kept.

Column: skad263.nxml-Table_4-Gene1
Genes (7): ACACA, CD36, CPT1A, FASN, GOT2, LIPE, LPL

Column: skad263.nxml-Table_10-Gene1
Genes (5): ACACA, CD36, CPT1A, FABP1, FASN

Column: skad263.nxml-Table_11-Gene1
Genes (5): ACACA, CD36, FASN, LIPE, LPL
